Gene lists read by software from the paper's tables and supplementary files (Rummagene). Names were converted to human gene symbols, whatever the organism studied; row order is not kept.

Genes (9): HDGF, ILF3, VEGFA, KDR, STAT3, NRP1, VHL, THBS1, E2F3
Column: cancers-12-03709.nxml--Target
Caption: network that controls angiogenesis [411]. MiRNAs target multiple components of the angiogenesis regulatory pathway (**Table 7**)  The direct regulation of the angiogenesis pathway by miRNAVEGFVEGFRNRP1TSP-1FGFHDGFAngiogeninPDGFHIF1aHIF2aVHLSTAT3Bmi-1E2F3NF90

Genes (26): ITGAM, ITGB4, ITGA9, ITGB1, ITGA10, ITGB3, ITGB2, ITGA5, ITGAV, ITGB5, ITGA7, ITGAL, ITGB6, ITGA11, ITGB7, ITGAE, ITGAX, ITGA3, ITGA2B, ITGA4, ITGA8, ITGA1, ITGA6, ITGAD, ITGB8, ITGA2
Column: cancers-12-03709.nxml--Integrin

Genes (20): MMP14, MMP15, MMP2, TIMP3, MMP10, TIMP1, MMP9, MMP24, TIMP2, MMP8, MMP26, TIMP4, MMP20, RECK, MMP3, MMP12, MMP17, MMP13, MMP16, MMP7
Column: cancers-12-03709.nxml--MMP

Paper: PMC7763175
